Paper: PMC9186385
Gene lists read by software from the paper's tables and supplementary files (Rummagene). Names were converted to human gene symbols, whatever the organism studied; row order is not kept.

Column: supp_gad.349393.122_Supplemental_Table_1.xlsx-Supplemental_table_1-Gene_name
Caption: Supplemental Material
Genes (60): COL8A2, KIF2C, WNT5A, ITIH5, ORC6, MYBL2, LUM, POLD1, SSPN, PLK1, SPAG5, ENPP2, COL7A1, IL1B, SPHK1, CEBPB, ATP2B1, CXCL10, CAVIN2, STMN1, ITGB3, SPSB1, BIRC5, NT5E, LAMC2, BIRC3, ETS2, THY1, MKI67, NAMPT, MCL1, DCN, CDC25B, DBF4, TACC3, KIF23, ECM2, MAFF, CCNF, E2F1, SQSTM1, IRF1, HMGB2, SLIT3, RELB, NDC80, ITGA2, GJA1, TNC, TRIB1, MT2A, SAT1, TNFAIP3, COMP, NFKB2, UBE2C, ABCA1, TIPARP, TPX2, CIT
